Paper: PMC9772496
Gene lists read by software from the paper's tables and supplementary files (Rummagene). Names were converted to human gene symbols, whatever the organism studied; row order is not kept.

Column: JEV2-11-12293-s003.docx-0-Gene_Symbol
Caption: in Figure 5a,b, and the individual miRNAs targeting these genes are listed in Table **S3**  Supplemental Information  Click here for additional data file
Genes (19): AKAP8, CHD9, CXCL8, EDEM3, EGFR, FAT1, FUBP1, GANAB, IL6, LBR, MTOR, MTUS1, MYC, NR6A1, RP2, SLC10A7, SORT1, TFRC, ZNRD2
